Paper: PMC7513277
Source: Rummagene, which extracts columns of genes from supplementary tables. Genes are given as human symbols even where the study used another organism, and not in the table's order.

Column: 40795_2020_370_MOESM1_ESM.docx-3-ACE
Caption: diet group were instructed to consume ≤35 g of carbohydrates per day, and ≤ **1**  Additional file 1. S1. Sample Ketogenic Diet meal plan. S2. Sample Nutrigenetic (Low Carbohydrate) meal plan. S3. Sample Nutrigenetic (Mixed Diet) meal plan. S4. Sample Nutrigenetic (Low Fat) meal plan. S5. Sample exercise plans
Genes (6): PPARG VDR ADRB3 TCF7L2 ADRB2 LPL
